Paper: PMC7517653
Source: Rummagene, which extracts columns of genes from supplementary tables. Genes are given as human symbols even where the study used another organism, and not in the table's order.

Column: 40168_2020_916_MOESM7_ESM.docx-0-Gene_symbol
Caption: 2−∆∆CT method [67]. The primers and amplicon sizes of genes are shown in Table **S3**  Additional file 7:. Supplementary Table S3 Gene primers used for quantitative real time-PCR
Genes (12): CDK1 CDK2 CDK4 CDK6 COL1A1 COL1A2 COL3A1 GAPDH MCM2 MCM4 MCM5 PPARG
